Paper: PMC5377416
Gene lists read by software from the paper's tables and supplementary files (Rummagene). Names were converted to human gene symbols, whatever the organism studied; row order is not kept.

Column: FEB4-7-504.nxml--Gene
Caption: quantitative interface to understand the interacting degree of related genes and proteins. As to miR‐1**4**  Results of gene connectivity test for miR‐146a‐5p predicted target genesRAC1NRASTRAF6ERBB4NOTCH2PTGS2ELAVL1PARK2SMAD4YES1RACGAP1HEYLIL17AIQGAP1IRAK1NOVA1OTUD7BPTPREROBO1SORT1
Genes (20): ERBB4, SORT1, ELAVL1, RACGAP1, OTUD7B, YES1, PTPRE, TRAF6, NOVA1, ROBO1, IL17A, SMAD4, NRAS, IQGAP1, RAC1, PRKN, HEYL, PTGS2, NOTCH2, IRAK1
